Paper: PMC7794364 (part 1 of 2)
Source: Rummagene, which extracts columns of genes from supplementary tables. Genes are given as human symbols even where the study used another organism, and not in the table's order.

Column: 41540_2020_161_MOESM4_ESM.xlsx-Final_table-Unnamed_0
Caption: Supplementary File 4
Genes (29): ABCA1, ABCA12, ABCA2, ABCA3, ABCA7, ABCB1, ABCB10, ABCB11, ABCB4, ABCB5, ABCB6, ABCB8, ABCC1, ABCC10, ABCC11, ABCC2, ABCC3, ABCC4, ABCC5, ABCC6, ABCC9, ABCD2, ABCD3, ABCG1, ABCG2, ABCG5, CFTR, TAP1, TAP2

Column: 41540_2020_161_MOESM5_ESM.xlsx-genes-HGNC_ID; 41540_2020_161_MOESM5_ESM.xlsx-genes-Approved_symbol
Caption: Supplementary File 5
Genes (410): AACS, AADAT, AASS, ACACA, ACACB, ACAD8, ACADM, ACADSB, ACAT1, ACAT2, ACLY, ACMSD, ACO2, ACOT1, ACOT6, ACSL1, ACSL3, ACSL5, ADSL, ADSS1, ADSS2, AGPAT1, AGPAT2, AGPAT3, AGPAT4, AGPAT5, AK1, AK5, AK7, ALDH18A1, ALDH1L1, ALDH4A1, ALDOA, ALDOB, ALDOC, AMT, AQP8, AQP9, ARG2, ASL, ASNS, ASRGL1, ASS1, ATIC, ATP10A, ATP1A1, ATP1A2, ATP1A3, ATP1A4, ATP1B1, ATP1B2, ATP1B3, ATP1B4, ATP4A, ATP4B, ATP8A1, AUH, BAAT, BCAT1, BCKDHA, BCKDHB, BPGM, CA1, CA12, CA13, CA14, CA2, CA3, CA4, CA7, CA9, CAD, CDIPT, CDS1, CEPT1, CHKA, CHKB, CHPT1, CMPK1, COXFA4, CPS1, CRAT, CRLS1, CS, CTPS2, CYC1, CYP51A1, DBT, DEGS1, DHCR24, DHCR7, DHFR, DHODH, DLAT, DLD, DLST, DTYMK, EBP, ECHS1, ENO1, ENO2, ENO3, ETFA, ETFB, ETFDH, FAH, FASN, FDFT1, FDPS, FH, G6PD, GAPDH, GAPDHS, GART, GATM, GBE1, GCAT, GCDH, GCK, GCSH, GLDC, GLS, GLS2, GLUD1, GLUD2, GMPS, GOT1, GOT2, GPAM, GPAT4, GPD1, GPI, GPT, GPT2, GSTZ1, GUK1, GYG1, GYG2, GYS1, GYS2, HAAO, HADH, HADHA, HADHB, HGD, HIBADH, HIBCH, HK1, HK2, HK3, HKDC1, HMGCL, HMGCLL1, HMGCR, HMGCS1, HPD, HSD17B10, HSD17B4, IDH2, IDH3A, IDH3B, IDH3G, IDI1, IDI2, IMPA1, IMPA2, IMPDH1, IMPDH2, ISYNA1, IVD, KDSR, KMO, KYNU, LDHA, LDHAL6A, LDHAL6B, LDHB, LDHC, LPL, LSS, MCCC1, MCCC2, MCEE, MDH1, MDH1B, MDH2, ME1, ME2, ME3, MGAM, MIA3, MMUT, MSMO1, MT-CYB, MT-ND1, MT-ND2, MT-ND3, MT-ND4, MT-ND4L, MT-ND5, MT-ND6, MTHFD1, MTHFD1L, MTHFD2, MTHFD2L, MVD, MVK, NDUFA1, NDUFA10, NDUFA11, NDUFA12, NDUFA13, NDUFA2, NDUFA3, NDUFA5, NDUFA6, NDUFA7, NDUFA8, NDUFA9, NDUFAB1, NDUFB1, NDUFB10, NDUFB2, NDUFB3, NDUFB4, NDUFB5, NDUFB6, NDUFB7, NDUFB8, NDUFB9, NDUFC1, NDUFC2, NDUFS1, NDUFS2, NDUFS3, NDUFS4, NDUFS5, NDUFS6, NDUFS7, NDUFS8, NDUFV1, NDUFV2, NDUFV3, NME1, NME2, NME3, NME4, NME6, NME7, NSDHL, OAT, OGDH, OTC, PAH, PAICS, PC, PCBD1, PCCA, PCCB, PCYT1A, PCYT1B, PDHA1, PDHA2, PDHB, PDHX, PFAS, PFKL, PFKM, PFKP, PGAM1, PGAM2, PGD, PGK1, PGK2, PGLS, PGM1, PGM2, PGS1, PHGDH, PISD, PKLR, PKM, PLA2G2A, PLA2G6, PLPP1, PLPP2, PLPP3, PMVK, PPA1, PPAT, PRPS1, PRPS1L1, PRPS2, PSAT1, PSPH, PTDSS1, PYCR1, QDPR, RPE, RPIA, RRM1, RRM2, SC5D, SCD, SGMS1, SHMT1, SI, SLC12A1, SLC12A2, SLC12A4, SLC12A5, SLC12A6, SLC12A7, SLC13A2, SLC14A1, SLC14A2, SLC16A1, SLC16A3, SLC16A7, SLC16A8, SLC17A6, SLC17A7, SLC17A8, SLC1A1, SLC1A2, SLC1A3, SLC1A6, SLC1A7, SLC20A1, SLC20A2, SLC22A5, SLC25A1, SLC25A10, SLC25A11, SLC25A12, SLC25A13, SLC25A14, SLC25A15, SLC25A18, SLC25A2, SLC25A20, SLC25A21, SLC25A22, SLC25A27, SLC25A4, SLC25A5, SLC25A6, SLC26A6, SLC2A1, SLC2A10, SLC2A11, SLC2A12, SLC2A14, SLC2A2, SLC2A3, SLC2A4, SLC2A6, SLC2A7, SLC2A8, SLC2A9, SLC36A1, SLC38A1, SLC38A2, SLC38A4, SLC3A2, SLC4A7, SLC5A1, SLC5A3, SLC5A5, SLC5A7, SLC6A14, SLC7A1, SLC7A2, SLC7A3, SLC9A1, SLC9A2, SLC9A3, SLC9A4, SLC9A5, SOAT1, SPTLC1, SPTLC2, SQLE, SUCLG1, SUCLG2, TALDO1, TDO2, TKT, TKTL1, TKTL2, TM7SF2, TMEM54, TPI1, TUSC3, TXNRD1, TYMS, UCP1, UCP2, UCP3, UEVLD, UGP2, UMPS, UQCR10, UQCR11, UQCRB, UQCRC1, UQCRC2, UQCRFS1, UQCRH, UQCRQ

Column: 41540_2020_161_MOESM5_ESM.xlsx-genes-Ensembl_gene_ID
Caption: Supplementary File 5
Genes (402): AACS, AADAT, AASS, ACACA, ACACB, ACAD8, ACADM, ACADSB, ACAT1, ACAT2, ACLY, ACMSD, ACO2, ACOT1, ACOT6, ACSL1, ACSL3, ACSL5, ADSL, ADSS1, ADSS2, AGPAT1, AGPAT2, AGPAT3, AGPAT4, AGPAT5, AK1, AK5, AK7, ALDH18A1, ALDH1L1, ALDH4A1, ALDOA, ALDOB, ALDOC, AMT, AQP8, AQP9, ARG2, ASL, ASNS, ASRGL1, ASS1, ATIC, ATP10A, ATP1A1, ATP1A2, ATP1A3, ATP1A4, ATP1B1, ATP1B2, ATP1B3, ATP1B4, ATP4A, ATP4B, ATP8A1, AUH, BAAT, BCAT1, BCKDHA, BCKDHB, BPGM, CA1, CA12, CA13, CA14, CA2, CA3, CA4, CA7, CA9, CAD, CDIPT, CDS1, CEPT1, CHKA, CHKB, CHPT1, CMPK1, COXFA4, CPS1, CRAT, CRLS1, CS, CTPS2, CYC1, CYP51A1, DBT, DEGS1, DHCR24, DHCR7, DHFR, DHODH, DLAT, DLD, DLST, DTYMK, EBP, ECHS1, ENO1, ENO2, ENO3, ETFA, ETFB, ETFDH, FAH, FASN, FDFT1, FDPS, FH, G6PD, GAPDH, GAPDHS, GART, GATM, GBE1, GCAT, GCDH, GCK, GCSH, GLDC, GLS, GLS2, GLUD1, GLUD2, GMPS, GOT1, GOT2, GPAM, GPAT4, GPD1, GPI, GPT, GPT2, GSTZ1, GUK1, GYG1, GYG2, GYS1, GYS2, HAAO, HADH, HADHA, HADHB, HGD, HIBADH, HIBCH, HK1, HK2, HK3, HKDC1, HMGCL, HMGCLL1, HMGCR, HMGCS1, HPD, HSD17B10, HSD17B4, IDH2, IDH3A, IDH3B, IDH3G, IDI1, IDI2, IMPA1, IMPA2, IMPDH1, IMPDH2, ISYNA1, IVD, KDSR, KMO, KYNU, LDHA, LDHAL6A, LDHAL6B, LDHB, LDHC, LPL, LSS, MCCC1, MCCC2, MCEE, MDH1, MDH1B, MDH2, ME1, ME2, ME3, MGAM, MIA3, MMUT, MSMO1, MTHFD1, MTHFD1L, MTHFD2, MTHFD2L, MVD, MVK, NDUFA1, NDUFA10, NDUFA11, NDUFA12, NDUFA13, NDUFA2, NDUFA3, NDUFA5, NDUFA6, NDUFA7, NDUFA8, NDUFA9, NDUFAB1, NDUFB1, NDUFB10, NDUFB2, NDUFB3, NDUFB4, NDUFB5, NDUFB6, NDUFB7, NDUFB8, NDUFB9, NDUFC1, NDUFC2, NDUFS1, NDUFS2, NDUFS3, NDUFS4, NDUFS5, NDUFS6, NDUFS7, NDUFS8, NDUFV1, NDUFV2, NDUFV3, NME1, NME2, NME3, NME4, NME6, NME7, NSDHL, OAT, OGDH, OTC, PAH, PAICS, PC, PCBD1, PCCA, PCCB, PCYT1A, PCYT1B, PDHA1, PDHA2, PDHB, PDHX, PFAS, PFKL, PFKM, PFKP, PGAM1, PGAM2, PGD, PGK1, PGK2, PGLS, PGM1, PGM2, PGS1, PHGDH, PISD, PKLR, PKM, PLA2G2A, PLA2G6, PLPP1, PLPP2, PLPP3, PMVK, PPA1, PPAT, PRPS1, PRPS1L1, PRPS2, PSAT1, PSPH, PTDSS1, PYCR1, QDPR, RPE, RPIA, RRM1, RRM2, SC5D, SCD, SGMS1, SHMT1, SI, SLC12A1, SLC12A2, SLC12A4, SLC12A5, SLC12A6, SLC12A7, SLC13A2, SLC14A1, SLC14A2, SLC16A1, SLC16A3, SLC16A7, SLC16A8, SLC17A6, SLC17A7, SLC17A8, SLC1A1, SLC1A2, SLC1A3, SLC1A6, SLC1A7, SLC20A1, SLC20A2, SLC22A5, SLC25A1, SLC25A10, SLC25A11, SLC25A12, SLC25A13, SLC25A14, SLC25A15, SLC25A18, SLC25A2, SLC25A20, SLC25A21, SLC25A22, SLC25A27, SLC25A4, SLC25A5, SLC25A6, SLC26A6, SLC2A1, SLC2A10, SLC2A11, SLC2A12, SLC2A14, SLC2A2, SLC2A3, SLC2A4, SLC2A6, SLC2A7, SLC2A8, SLC2A9, SLC36A1, SLC38A1, SLC38A2, SLC38A4, SLC3A2, SLC4A7, SLC5A1, SLC5A3, SLC5A5, SLC5A7, SLC6A14, SLC7A1, SLC7A2, SLC7A3, SLC9A1, SLC9A2, SLC9A3, SLC9A4, SLC9A5, SOAT1, SPTLC1, SPTLC2, SQLE, SUCLG1, SUCLG2, TALDO1, TDO2, TKT, TKTL1, TKTL2, TM7SF2, TMEM54, TPI1, TUSC3, TXNRD1, TYMS, UCP1, UCP2, UCP3, UEVLD, UGP2, UMPS, UQCR10, UQCR11, UQCRB, UQCRC1, UQCRC2, UQCRFS1, UQCRH, UQCRQ

Column: 41540_2020_161_MOESM3_ESM.xlsx-Neurospheres_Exome-Gene_Symbol; 41540_2020_161_MOESM3_ESM.xlsx-U87MG_Exome-Gene_list_from_Model
Caption: Supplementary File 3
Genes (1599): A4GALT, A4GNT, AACS, AADAC, AADAT, AANAT, AASS, ABAT, ABCA1, ABCB11, ABCB4, ABCC2, ABCC3, ABCC4, ABCC5, ABCD1, ABCD2, ABCD3, ABO, ABTB2, ACAA1, ACAA2, ACACA, ACACB, ACAD10, ACAD8, ACAD9, ACADL, ACADM, ACADS, ACADSB, ACADVL, ACAT1, ACAT2, ACE, ACE2, ACHE, ACLY, ACMSD, ACO1, ACO2, ACOT12, ACOT2, ACOT7, ACOT8, ACOX1, ACOX2, ACOX3, ACP1, ACP2, ACP3, ACP5, ACP6, ACSBG1, ACSBG2, ACSL1, ACSL3, ACSL4, ACSL5, ACSL6, ACSM1, ACSS1, ACSS2, ACSS3, ACY1, ACY3, ACYP1, ACYP2, ADA, ADCY1, ADCY10, ADCY2, ADCY3, ADCY4, ADCY5, ADCY6, ADCY7, ADCY8, ADCY9, ADH1A, ADH1B, ADH1C, ADH4, ADH5, ADH6, ADH7, ADHFE1, ADK, ADO, ADSL, ADSS1, ADSS2, AGA, AGL, AGMAT, AGPAT1, AGPAT2, AGPAT3, AGPAT4, AGPAT5, AGPS, AGXT, AGXT2, AHCY, AHCYL1, AHCYL2, AICDA, AK1, AK2, AK3, AK4, AK5, AK7, AKR1A1, AKR1B1, AKR1C1, AKR1C4, AKR1D1, AKR7A2, ALAD, ALAS1, ALAS2, ALDH18A1, ALDH1A1, ALDH1A2, ALDH1A3, ALDH1B1, ALDH1L1, ALDH2, ALDH3A1, ALDH3A2, ALDH3B1, ALDH3B2, ALDH4A1, ALDH5A1, ALDH6A1, ALDH7A1, ALDH9A1, ALDOA, ALDOB, ALDOC, ALG1, ALG10, ALG12, ALG2, ALG3, ALG5, ALG6, ALG8, ALOX12, ALOX12B, ALOX15, ALOX15B, ALOX5, ALPG, ALPI, ALPL, ALPP, AMACR, AMD1, AMDHD2, AMN, AMPD1, AMPD2, AMPD3, AMT, AMY1A, AMY1B, AMY1C, AMY2A, AMY2B, ANAPC11, ANPEP, AOC2, AOC3, AOX1, APRT, AQP8, AQP9, ARG1, ARG2, ARSA, ARSB, ASAH1, ASL, ASMT, ASNS, ASPA, ASRGL1, ASS1, ATG9B, ATIC, ATP10A, ATP1A1, ATP1A2, ATP1A3, ATP1A4, ATP1B1, ATP1B2, ATP1B3, ATP1B4, ATP2B1, ATP2B2, ATP2B3, ATP2B4, ATP4A, ATP4B, ATP5F1A, ATP5F1B, ATP5F1C, ATP5F1D, ATP5F1E, ATP5MC1, ATP5MC2, ATP5MC3, ATP5ME, ATP5MF, ATP5MG, ATP5PB, ATP5PD, ATP5PF, ATP6V0A1, ATP6V0A2, ATP6V0A4, ATP6V0B, ATP6V0C, ATP6V0D1, ATP6V0D2, ATP6V0E1, ATP6V1A, ATP6V1B1, ATP6V1B2, ATP6V1C1, ATP6V1C2, ATP6V1D, ATP6V1E1, ATP6V1E2, ATP6V1F, ATP6V1G1, ATP6V1G2, ATP6V1G3, ATP6V1H, ATP8A1, AUH, AZIN2, B3GALNT1, B3GALT4, B3GALT5, B3GALT6, B3GAT1, B3GAT2, B3GAT3, B3GNT3, B3GNT4, B3GNT5, B3GNT6, B3GNT7, B3GNT8, B4GALNT1, B4GALT1, B4GALT2, B4GALT3, B4GALT5, B4GALT6, B4GALT7, BAAT, BBOX1, BCAT1, BCAT2, BCKDHA, BCKDHB, BCO1, BDH1, BHMT, BHMT2, BLVRA, BLVRB, BPGM, BPNT1, BTD, C1GALT1, CA1, CA12, CA13, CA14, CA2, CA3, CA4, CA5A, CA5B, CA6, CA7, CA8, CA9, CANT1, CAT, CBR1, CBR3, CBS, CD38, CDA, CDIPT, CDO1, CDS1, CDS2, CEPT1, CERK, CERT1, CES2, CFAP410, CH25H, CHAT, CHDH, CHIA, CHIT1, CHKB, CHPF, CHPT1, CHST1, CHST11, CHST12, CHST13, CHST14, CHST2, CHST3, CHST4, CHST5, CHST6, CHST7, CHSY1, CINP, CKB, CKM, CKMT1B, CKMT2, CLC, CLTRN, CLYBL, CMA1, CMAS, CMPK1, CNDP1, CNDP2, CNP, COMT, COMTD1, COQ2, COQ3, COQ6, COQ7, COX4I1, COX4I2, COX5A, COX5B, COX6A1, COX6A2, COX6B1, COX6B2, COX6C, COX7A1, COX7A2, COX7A2L, COX7B, COX7B2, COX7C, COX8A, COX8C, COXFA4, COXFA4L2, CP, CPA1, CPA2, CPA6, CPOX, CPS1, CPT1A, CPT1B, CPT1C, CPT2, CRAT, CRLS1, CROT, CS, CSAD, CSGALNACT1, CSGALNACT2, CTH, CTPS1, CTPS2, CTSA, CUBN, CYB5R1, CYB5R3, CYBRD1, CYC1, CYP11A1, CYP11B1, CYP11B2, CYP17A1, CYP19A1, CYP1A1, CYP1A2, CYP1B1, CYP21A2, CYP24A1, CYP26A1, CYP26B1, CYP27A1, CYP27B1, CYP2A13, CYP2A6, CYP2A7, CYP2B6, CYP2C18, CYP2C19, CYP2C8, CYP2C9, CYP2D6, CYP2E1, CYP2F1, CYP2J2, CYP2S1, CYP39A1, CYP3A4, CYP3A43, CYP3A5, CYP3A7, CYP46A1, CYP4A11, CYP4B1, CYP4F11, CYP4F12, CYP4F2, CYP4F3, CYP4F8, CYP51A1, CYP7A1, CYP7B1, CYP8B1, DAD1, DAO, DBH, DBI, DBT, DCK, DCT, DCTD, DCXR, DDC, DDO, DDOST, DECR1, DECR2, DEGS1, DGAT1, DGAT2, DGKA, DGKB, DGKD, DGKE, DGKG, DGKH, DGKI, DGKQ, DGKZ, DGUOK, DHCR24, DHCR7, DHFR, DHODH, DLAT, DLD, DLST, DMGDH, DNASE2, DNMT1, DNMT3A, DNMT3B, DOLPP1, DOT1L, DPAGT1, DPEP1, DPM1, DPM2, DPM3, DPYD, DPYS, DPYSL2, DPYSL3, DTYMK, DUOX1, DUOX2, DUT, EARS2, EBP, ECH1, ECHDC2, ECHS1, ECI1, ECI2, EGFR, EHHADH, EHMT1, EHMT2, ELOVL1, ELOVL2, ELOVL4, ELOVL5, ELOVL6, ENO1, ENO2, ENO3, ENPP1, ENPP2, ENPP3, ENTPD1, ENTPD2, ENTPD3, ENTPD4, ENTPD5, ENTPD6, EPHX1, EPHX2, EPX, ESCO1, ESCO2, ESD, ESPN, ETFA, ETFB, ETFDH, ETNK1, ETNK2, ETNPPL, EXT1, EXT2, EXTL1, EXTL2, EXTL3, FABP1, FADS1, FADS2, FAH, FAM227B, FASN, FBP1, FBP2, FCSK, FDFT1, FDPS, FECH, FH, FMO1, FMO2, FMO3, FMO4, FMO5, FOLR1, FOLR3, FPGS, FPGT, FTCD, FTH1, FUCA1, FUCA2, FUT1, FUT3, FUT8, FUT9, G6PC1, G6PC2, G6PC3, G6PD, GAA, GAD1, GAD2, GALC, GALE, GALK1, GALK2, GALNS, GALNT1, GALNT10, GALNT11, GALNT12, GALNT13, GALNT14, GALNT15, GALNT2, GALNT3, GALNT4, GALNT5, GALNT6, GALNT7, GALNT8, GALNT9, GALT, GAMT, GANC, GAPDH, GAPDHS, GART, GATM, GBA1, GBA3, GBE1, GCAT, GCDH, GCH1, GCK, GCLC, GCLM, GCNT1, GCNT2, GCNT3, GCNT4, GCSH, GDA, GFPT1, GFPT2, GFUS, GGCT, GGH, GGPS1, GGT1, GGT5, GGT7, GK, GK2, GK3, GLA, GLB1, GLCE, GLDC, GLO1, GLRX, GLRX2, GLS, GLUD1, GLUD2, GLUL, GLYAT, GMDS, GMPPA, GMPPB, GMPR, GMPR2, GMPS, GNE, GNMT, GNPAT, GNPDA2, GNPNAT1, GNS, GOT1, GOT2, GPAA1, GPAT4, GPD1, GPD2, GPI, GPT, GPT2, GPX1, GPX2, GPX3, GPX4, GPX5, GPX6, GPX7, GRHPR, GSR, GSS, GSTK1, GSTM1, GSTZ1, GUCY1A1, GUCY1A2, GUCY1B1, GUCY2C, GUCY2D, GUCY2F, GUK1, GUSB, GYG1, GYG2, GYS1, GYS2, H6PD, HAAO, HACD1, HACD2, HACL1, HADH, HADHA, HADHB, HAGH, HAGHL, HAL, HAO1, HAO2, HAS1, HAS2, HAS3, HCST, HDC, HEPH, HEXA, HEXB, HGD, HIBADH, HIBCH, HIRIP3, HK1, HK2, HK3, HLCS, HMBS, HMGCL, HMGCLL1, HMGCR, HMGCS1, HMGCS2, HMOX1, HMOX2, HNMT, HPD, HPRT1, HPS3, HS2ST1, HS3ST1, HS3ST2, HS3ST3A1, HS3ST3B1, HS3ST4, HS3ST5, HS3ST6, HS6ST1, HS6ST2, HS6ST3, HSD11B1, HSD11B2, HSD17B1, HSD17B10, HSD17B2, HSD17B3, HSD17B4, HSD17B7, HSD17B8, HSD3B1, HSD3B2, HSD3B7, HYAL3, IDH1, IDH2, IDH3A, IDH3B, IDH3G, IDI1, IDI2, IDO1, IDS, IDUA, IK, IMPA1, IMPA2, IMPDH1, IMPDH2, INMT, INPP1, INPP4A, INPP4B, INPP5A, INPP5B, INPP5D, INPP5E, INPP5J, INPPL1, IP6K1, IP6K2, IP6K3, IPMK, IREB2, ISYNA1, ITPA, ITPKA, ITPKB, ITPKC, IVD, KDSR, KHK, KIAA0319, KL, KMO, KMT2C, KMT5A, KYAT1, KYNU, LALBA, LAP3, LCAT, LCT, LDHA, LDHAL6A, LDHAL6B, LDHB, LDHC, LDHD, LEFTY1, LGALS13, LGSN, LHPP, LIPA, LIPC, LIPF, LIPG, LOC102724197, LOXL2, LPGAT1, LPL, LPO, LRAT, LSS, LTA4H, LTC4S, MAN1A1, MAN1A2, MAN1B1, MAN1C1, MAN2A1, MAN2A2, MAN2B1, MAN2C1, MANBA, MANSC1, MAOA, MAOB, MARK1, MAT1A, MAT2A, MAT2B, MBOAT2, MBOAT7, MCAT, MCCC1, MCCC2, MCEE, MDH1, MDH1B, MDH2, ME1, ME2, ME3, MECR, MGAM, MGAT1, MGAT2, MGAT3, MGAT4A, MGAT4B, MGAT5, MGLL, MGST1, MGST2, MGST3, MIA3, MIOX, MLYCD, MMAA, MMUT, MOGAT1, MOGAT2, MOGS, MOXD1, MPI, MPO, MPST, MSMO1, MT-CO1, MT-CO2, MT-CO3, MT-CYB, MT-ND1, MT-ND2, MT-ND3, MT-ND4, MT-ND4L, MT-ND5, MT-ND6, MTAP, MTHFD1, MTHFD1L, MTHFD2, MTHFD2L, MTHFR, MTHFS, MTMR1, MTMR2, MTMR3, MTMR6, MTR, MTREX, MVD, MVK, MYO5B, NAA10, NADSYN1, NAE1, NAGA, NAGK, NAGLU, NAGS, NANS, NDST1, NDST2, NDST3, NDST4, NDUFA1, NDUFA10, NDUFA11, NDUFA12, NDUFA13, NDUFA2, NDUFA3, NDUFA5, NDUFA6, NDUFA7, NDUFA8, NDUFA9, NDUFAB1, NDUFB1, NDUFB10, NDUFB11, NDUFB2, NDUFB3, NDUFB4, NDUFB5, NDUFB6, NDUFB7, NDUFB8, NDUFB9, NDUFC1, NDUFC2, NDUFS1, NDUFS2, NDUFS3, NDUFS4, NDUFS5, NDUFS6, NDUFS7, NDUFS8, NDUFV1, NDUFV2, NDUFV3, NEU1, NEU2, NEU4, NIT2, NLN, NME1, NME2, NME3, NME4, NME6, NME7, NMNAT1, NMNAT2, NMNAT3, NMRK1, NNMT, NNT, NOS1, NOS2, NOS3, NPR1, NPR2, NSDHL, NSF, NT5C, NT5C1B, NT5C2, NT5C3A, NT5E, NT5M, NUDT12, NUDT2, NUDT5, NUDT9, OAT, OCRL, ODC1, OGDH, OGDHL, OLAH, OPLAH, OTC, OXCT1, OXCT2, OXSM, P4HA1, P4HA2, P4HB, PAFAH1B1, PAFAH1B2, PAFAH1B3, PAFAH2, PAH, PAICS, PANK1, PANK2, PANK3, PANK4, PAOX, PAPSS1, PAPSS2, PC, PCBD1, PCBD2, PCCA, PCCB, PCK1, PCK2, PCYT1A, PCYT1B, PCYT2, PDE10A, PDE11A, PDE1A, PDE1B, PDE1C, PDE2A, PDE3A, PDE3B, PDE4A, PDE4B, PDE4C, PDE4D, PDE5A, PDE6A, PDE6B, PDE6C, PDE6D, PDE6G, PDE6H, PDE7A, PDE7B, PDE8A, PDE8B, PDE9A, PDHA1, PDHA2, PDHB, PDHX, PDXK, PDXP, PECR, PEMT, PEPD, PFAS, PFKFB1, PFKFB2, PFKFB3, PFKFB4, PFKL, PFKM, PFKP, PGAM1, PGAM2, PGAP1, PGD, PGK1, PGK2, PGLS, PGM1, PGM2, PGM3, PGP, PGS1, PHGDH, PHOSPHO1, PHPT1, PHYH, PI4K2A, PI4KA, PI4KB, PIGA, PIGB, PIGC, PIGF, PIGG, PIGH, PIGK, PIGL, PIGM, PIGN, PIGO, PIGP, PIGQ, PIGS, PIGT, PIGU, PIGV, PIGW, PIGX, PIGZ, PIK3C2A, PIK3C2B, PIK3C2G, PIK3C3, PIK3CA, PIK3CB, PIK3CD, PIK3CG, PIK3R1, PIK3R2, PIK3R3, PIK3R5, PIKFYVE, PIP4K2A, PIP4K2B, PIP4K2C, PIP5K1A, PIP5K1B, PIP5K1C, PIPOX, PISD, PKLR, PKM, PLA2G10, PLA2G12A, PLA2G1B, PLA2G2A, PLA2G2D, PLA2G2E, PLA2G2F, PLA2G3, PLA2G4A, PLA2G5, PLA2G6, PLA2G7, PLCB1, PLCB2, PLCB3, PLCB4, PLCD1, PLCD3, PLCD4, PLCE1, PLCG1, PLCG2, PLCH1, PLCH2, PLCL1, PLCXD2, PLCZ1, PLD1, PLD2, PLOD1, PLOD2, PLOD3, PLPBP, PLPP1, PLPP2, PLPP3, PMM1, PMM2, PMVK, PNLIP, PNLIPRP1, PNLIPRP2, PNMT, PNPLA3, PNPLA4, PNPO, PORCN, PPA2, PPAT, PPCDC, PPCS, PPOX, PPT1, PPT2, PRDX1, PRDX2, PRDX3, PRDX6, PRODH, PRODH2, PRPS1, PRPS1L1, PRPS2, PSAT1, PSPH, PTDSS1, PTDSS2, PTEN, PTGDS, PTGES, PTGES2, PTGES3, PTGIS, PTGR3, PTGS1, PTGS2, PTS, PYCR1, PYCR2, PYCR3, PYGB, PYGL, PYGM, QDPR, QPRT, QTGAL, RBAK, RBKS, RDH10, RDH11, RDH12, RDH13, RDH14, RDH16, RDH5, RDH8, RENBP, RFK, RHAG, RHBG, RPE, RPIA, RPL14, RPL36A, RPN1, RPN2, RRM1, RRM2, RRM2B, RWDD2A, SARDH, SAT1, SAT2, SC5D, SCD, SCD5, SCLY, SCP2, SDHA, SDHB, SDHC, SDHD, SDR16C5, SDS, SEC11A, SEC11C, SEPHS1, SEPHS2, SETD7, SETDB1, SETDB2, SGMS1, SGPL1, SGPP1, SGSH, SHMT1, SHMT2, SI, SLC10A1, SLC10A2, SLC11A2, SLC12A1, SLC12A2, SLC12A3, SLC12A4, SLC12A5, SLC12A6, SLC12A7, SLC13A1, SLC13A2, SLC13A3, SLC13A4, SLC13A5, SLC14A1, SLC14A2, SLC15A1, SLC15A2, SLC15A3, SLC15A4, SLC16A1, SLC16A10, SLC16A2, SLC16A3, SLC16A7, SLC16A8, SLC17A1, SLC17A2, SLC17A3, SLC17A4, SLC17A5, SLC17A6, SLC17A7, SLC17A8, SLC18A1, SLC18A2, SLC18A3, SLC19A1, SLC19A2, SLC19A3, SLC1A1, SLC1A2, SLC1A3, SLC1A4, SLC1A5, SLC1A6, SLC1A7, SLC20A1, SLC20A2, SLC22A1, SLC22A13, SLC22A2, SLC22A3, SLC22A4, SLC22A5, SLC23A1, SLC23A2, SLC24A1, SLC24A2, SLC24A3, SLC24A4, SLC25A1, SLC25A10, SLC25A11, SLC25A12, SLC25A13, SLC25A14, SLC25A15, SLC25A16, SLC25A18, SLC25A19, SLC25A2, SLC25A20, SLC25A21, SLC25A22, SLC25A26, SLC25A27, SLC25A3, SLC25A4, SLC25A5, SLC25A6, SLC26A1, SLC26A11, SLC26A2, SLC26A3, SLC26A4, SLC26A6, SLC26A7, SLC26A8, SLC26A9, SLC27A1, SLC27A2, SLC27A3, SLC27A4, SLC27A5, SLC27A6, SLC28A1, SLC28A2, SLC28A3, SLC29A1, SLC29A2, SLC29A3, SLC2A1, SLC2A10, SLC2A11, SLC2A12, SLC2A13, SLC2A14, SLC2A2, SLC2A3, SLC2A4, SLC2A5, SLC2A6, SLC2A7, SLC2A8, SLC2A9, SLC32A1, SLC33A1, SLC34A1, SLC34A2, SLC34A3, SLC35A1, SLC35A2, SLC35A3, SLC35B2, SLC35B4, SLC35C1, SLC35D1, SLC35D2, SLC36A1, SLC37A4, SLC38A1, SLC38A2, SLC38A3, SLC38A4, SLC38A5, SLC3A1, SLC3A2, SLC40A1, SLC43A1, SLC43A2, SLC4A1, SLC4A10, SLC4A2, SLC4A3, SLC4A4, SLC4A5, SLC4A7, SLC4A8, SLC4A9, SLC52A1, SLC5A1, SLC5A10, SLC5A11, SLC5A12, SLC5A2, SLC5A3, SLC5A5, SLC5A6, SLC5A7, SLC5A8, SLC5A9, SLC6A1, SLC6A11, SLC6A12, SLC6A13, SLC6A14, SLC6A2, SLC6A20, SLC6A3, SLC6A4, SLC6A5, SLC6A6, SLC6A7, SLC6A8, SLC6A9, SLC7A1, SLC7A10, SLC7A11, SLC7A2, SLC7A3, SLC7A5, SLC7A6, SLC7A7, SLC7A8, SLC7A9, SLC8A1, SLC8A2, SLC8A3, SLC9A1, SLC9A2, SLC9A3, SLC9A4, SLC9A5, SLC9A7, SLC9A8, SLCO1A2, SLCO1B1, SLCO1B3, SLCO1C1, SLCO2A1, SLCO2B1, SLCO3A1, SLCO4A1, SMPD3, SMS, SOAT1, SOAT2, SOD1, SOD2, SOD3, SORD, SPCS1, SPCS2, SPCS3, SPHK2, SPR, SPTLC1, SPTLC2, SQLE, SRD5A1, SRD5A2, SRM, ST3GAL1, ST3GAL2, ST3GAL3, ST3GAL4, ST3GAL5, ST3GAL6, ST6GAL1, ST6GALNAC1, ST6GALNAC2, ST6GALNAC3, ST6GALNAC5, ST6GALNAC6, ST8SIA1, ST8SIA5, STARD3, STS, SUCLA2, SUCLG1, SUCLG2, SULT1A1, SULT1A2, SULT1A3, SULT1E1, SULT2A1, SULT2B1, SULT4A1, SUOX, SUV39H1, SUV39H2, SYNJ1, SYNJ2, TALDO1, TAT, TBXAS1, TCIRG1, TDO2, TGDS, TH, THNSL1, THTPA, TK1, TK2, TKT, TKTL1, TM7SF2, TMEM54, TMLHE, TPH1, TPH2, TPI1, TPK1, TPO, TPP1, TPSAB1, TPSB2, TPSD1, TRDMT1, TREH, TRHDE, TRNT1, TST, TUSC3, TXNRD1, TXNRD2, TXNRD3, TYMS, TYR, TYRP1, UAP1, UAP1L1, UCK1, UCK2, UCKL1, UCP1, UCP2, UCP3, UEVLD, UGCG, UGDH, UGP2, UGT1A10, UGT1A8, UGT2B15, UGT2B17, UGT2B28, UGT2B4, UGT2B7, UGT8, UMPS, UPB1, UPP1, UPP2, UQCR10, UQCR11, UQCRB, UQCRC1, UQCRC2, UQCRFS1, UQCRH, UROD, UROS, UST, UXS1, VNN1, VNN2, XDH, XYLB, XYLT1, XYLT2
